Gene lists read by software from the paper's tables and supplementary files (Rummagene). Names were converted to human gene symbols, whatever the organism studied; row order is not kept.

Genes (1393): A1BG, A2M, A4GALT, ABCA2, ABCB9, ABHD14A, ABI3BP, ACACA, ACAN, ACE, ACHE, ACP3, ACTA1, ACTB, ACTBL2, ACTG1, ACVR1B, ACYP1, ACYP2, ADA2, ADAM10, ADAM11, ADAM15, ADAM22, ADAM23, ADAM9, ADAMDEC1, ADAMTS1, ADAMTS2, ADAMTS4, ADAMTS8, ADAMTSL2, ADCYAP1, ADGRB1, ADGRB2, ADGRB3, ADGRL1, ADGRL3, ADIPOQ, ADIRF, ADM, AEBP1, AFM, AGA, AGRN, AGRP, AGT, AHSG, AJAP1, AKR1A1, ALB, ALCAM, ALDH1A1, ALDOA, ALDOB, ALDOC, AMBP, AMY1A, AMY2B, ANG, ANGPTL2, ANGPTL7, ANPEP, ANTXR1, ANXA1, ANXA2, ANXA5, AP1B1, AP2B1, APCS, APLP1, APLP2, APOA1, APOA2, APOA4, APOB, APOC1, APOC2, APOC3, APOD, APOE, APOF, APOH, APOL1, APOM, APP, AQP4, ARHGEF18, ARMH4, ARSA, ART3, ASAH1, ASPH, ASTN1, ATF6B, ATOX1, ATP1A2, ATP1B1, ATP1B2, ATP6AP1, ATP6AP2, ATRN, AXL, AZGP1, B2M, B3GALNT1, B3GAT3, B3GNT2, B3GNT9, B4GALNT1, B4GALT1, B4GALT5, B4GAT1, BACE1, BASP1, BCAM, BCAN, BCHE, BDNF, BGLAP, BGN, BLMH, BLVRB, BMP1, BMP6, BPNT2, BSG, BST1, BTD, C11orf87, C16orf89, C1QA, C1QB, C1QC, C1QL3, C1QTNF1, C1QTNF3, C1QTNF4, C1QTNF5, C1R, C1RL, C1S, C1orf56, C2, C3, C4A, C4B, C4BPA, C4BPB, C5, C6, C7, C8A, C8B, C8G, C9, CA1, CA10, CA11, CA2, CA4, CACHD1, CACNA2D1, CACNA2D2, CACNA2D3, CADM1, CADM2, CADM3, CADM4, CALB1, CALB2, CALCA, CALM1, CALML5, CALR, CALU, CALY, CAMK2A, CAMK2B, CAMK2D, CANT1, CANX, CAPG, CARTPT, CAT, CBLN1, CBLN2, CBLN3, CBLN4, CBR1, CBR3, CCDC126, CCDC40, CCER2, CCK, CCL1, CCL14, CCL16, CCL2, CCL4, CCL5, CCL8, CCN2, CD109, CD14, CD163, CD200, CD248, CD320, CD40, CD44, CD55, CD59, CD5L, CD74, CD81, CD9, CD93, CD99, CD99L2, CDH1, CDH10, CDH11, CDH12, CDH13, CDH15, CDH18, CDH2, CDH22, CDH23, CDH3, CDH4, CDH5, CDH6, CDH7, CDH8, CDH9, CDKL1, CEL, CELSR2, CEMIP, CEND1, CENPF, CETP, CFB, CFD, CFH, CFHR1, CFHR2, CFHR3, CFI, CFL1, CFP, CGREF1, CHAD, CHGA, CHGB, CHI3L1, CHI3L2, CHID1, CHIT1, CHL1, CHMP4A, CHRD, CHRDL1, CHST10, CHST12, CHST15, CHST8, CKB, CKM, CLASRP, CLEC11A, CLEC3B, CLIC1, CLIC4, CLMP, CLN5, CLSTN1, CLSTN2, CLSTN3, CLU, CLUH, CLUL1, CNDP1, CNR1, CNTFR, CNTN1, CNTN2, CNTN3, CNTN4, CNTN6, CNTNAP2, CNTNAP4, CNTNAP5, COCH, COL12A1, COL14A1, COL15A1, COL18A1, COL1A1, COL1A2, COL21A1, COL28A1, COL2A1, COL3A1, COL4A1, COL4A2, COL4A5, COL5A1, COL6A1, COL6A2, COL6A3, COLEC12, COMP, COTL1, CP, CPAMD8, CPB1, CPB2, CPD, CPE, CPM, CPN1, CPN2, CPQ, CPVL, CPXM2, CRABP1, CRB2, CRELD1, CRHBP, CRISP3, CRISPLD1, CRP, CRTAC1, CRYM, CSF1, CSF1R, CSF2RA, CSPG4, CSPG5, CST3, CST6, CSTA, CSTB, CTBS, CTHRC1, CTSA, CTSB, CTSC, CTSD, CTSF, CTSH, CTSK, CTSL, CTSO, CTSS, CTSZ, CUTA, CXADR, CXCL10, CXCL12, CXCL16, CXCL8, CXCL9, CYCS, CYRIB, CYTL1, DAG1, DBI, DCC, DCD, DCN, DDAH1, DDB1, DDR1, DDT, DEFA3, DES, DGCR2, DHRS9, DIPK1C, DIPK2B, DISP3, DKK3, DLD, DLK2, DLST, DMKN, DMXL2, DNAAF1, DNAH5, DNAJC3, DNASE2, DNER, DOCK10, DPP10, DPP6, DPP7, DPT, DPYSL2, DRAXIN, DSC1, DSC2, DSC3, DSG2, DSP, DTD1, ECM1, ECM2, ECRG4, EDIL3, EDN1, EDN3, EFCAB14, EFEMP1, EFEMP2, EFNA1, EFNA3, EFNA5, EFNB1, EFNB2, EFNB3, EGFR, EGLN2, EHBP1L1, EIF4G3, ELN, EMILIN1, EMILIN2, EMILIN3, ENDOD1, ENO1, ENO2, ENPP2, ENPP4, ENPP5, ENPP6, ENTPD6, EPDR1, EPHA10, EPHA4, EPHA5, EPHA7, EPHB2, EPHB6, ERAP1, ERBB3, ERBB4, ERP44, ESAM, EXOC3L4, EXT1, EXT2, EXTL1, EXTL2, F10, F11, F12, F13A1, F13B, F2, F3, F5, F9, FABP3, FABP5, FAH, FAIM2, FAM171A1, FAM174A, FAM20C, FAM234B, FAM3C, FAP, FASLG, FAT2, FBLN1, FBLN2, FBLN5, FBLN7, FBN1, FCGBP, FCGR2A, FCGR2C, FCGR3A, FCGR3B, FCN3, FETUB, FGA, FGB, FGF4, FGFR1, FGFR2, FGFR3, FGG, FGL2, FITM1, FKBP1A, FKBP2, FLNA, FMOD, FN1, FOLR1, FOLR2, FOLR3, FRMPD1, FRRS1L, FRZB, FSCN1, FSHB, FSTL1, FSTL3, FSTL4, FSTL5, FTH1, FTL, FUCA1, FUCA2, FURIN, FXYD6, FZD2, GAA, GABARAPL2, GALNS, GALNT1, GALNT10, GALNT13, GALNT15, GALNT16, GALNT17, GALNT18, GALNT2, GALNT6, GALNT7, GALNTL6, GANAB, GAP43, GAPDH, GAPDHS, GAS6, GASK1B, GBA1, GC, GDA, GDF11, GDI1, GDI2, GFAP, GFRA2, GFRA3, GGCT, GGH, GINM1, GLDN, GLG1, GLO1, GLOD4, GLRX, GM2A, GMFB, GMFG, GNAS, GNPTG, GNRH1, GNS, GOLIM4, GOLM1, GOLM2, GOT1, GOT2, GPC1, GPC4, GPI, GPLD1, GPNMB, GPR158, GPR37, GPR37L1, GPRC5B, GPX3, GPX6, GRB2, GRIA2, GRIA4, GRM4, GRN, GRP, GSN, GSS, GSTO1, GSTP1, GZMH, H2BC12, HABP2, HAPLN2, HAPLN4, HAVCR2, HBA1, HBB, HBD, HBEGF, HBZ, HDHD2, HEG1, HEPACAM, HEXA, HEXB, HFE, HGF, HGFAC, HJV, HK1, HLA-DRA, HLA-DRB1, HLA-G, HP, HPR, HPRT1, HPX, HRG, HS6ST1, HS6ST2, HS6ST3, HSP90B1, HSPA13, HSPA1A, HSPA2, HSPA5, HSPA6, HSPA8, HSPA9, HSPB1, HSPE1, HSPG2, HTRA1, HYAL1, HYI, HYOU1, ICAM1, ICAM2, ICAM5, ICOSLG, IDS, IFI30, IFNAR1, IFNAR2, IGF2, IGF2R, IGFALS, IGFBP2, IGFBP3, IGFBP4, IGFBP5, IGFBP6, IGFBP7, IGLL1, IGLL5, IGLON5, IGSF1, IGSF21, IGSF8, IL16, IL18BP, IL1RAP, IL1RAPL1, IL25, IL3, IL6R, IL6ST, IMPA1, ING2, INPP5D, ISLR, ISLR2, ITGA7, ITGBL1, ITIH1, ITIH2, ITIH3, ITIH4, ITIH5, ITM2B, JAG1, JAM2, JAM3, JCHAIN, KCTD12, KDM2A, KIAA0319, KIAA0319L, KIAA1549L, KIT, KITLG, KLK10, KLK11, KLK6, KLK7, KLKB1, KNG1, KRT1, KRT10, KRT12, KRT14, KRT16, KRT17, KRT18, KRT2, KRT222, KRT24, KRT25, KRT26, KRT27, KRT28, KRT5, KRT6A, KRT6B, KRT6C, KRT73, KRT9, L1CAM, LAIR1, LAIR2, LAMA1, LAMA2, LAMA4, LAMA5, LAMB1, LAMB2, LAMC1, LAMC3, LAMP1, LAMP2, LAMP5, LBP, LCAT, LCN2, LCP1, LDHA, LDHAL6A, LDHB, LEP, LFNG, LGALS1, LGALS3, LGALS3BP, LGI1, LGMN, LILRA2, LINGO1, LIPA, LMAN1, LMAN2, LOC102724971, LOX, LPA, LPL, LRG1, LRP1, LRP11, LRP1B, LRP8, LRRC4, LRRC4B, LRRN1, LRRTM2, LRRTM4, LRTM2, LSAMP, LSR, LTBP1, LTBP2, LTBP4, LTF, LUM, LUZP2, LY6H, LYNX1, LYVE1, LYZ, MAG, MAN1A1, MAN1A2, MAN1B1, MAN1C1, MAN2A1, MAN2A2, MAN2B2, MANBA, MANEAL, MANSC1, MAPK1, MAPT, MARCKS, MASP1, MATN2, MB, MCAM, MDGA1, MDGA2, MDH1, MDH2, MDK, MDN1, MEGF10, MEGF8, MEGF9, MELTF, MERTK, MESD, METRN, METRNL, METTL18, MFAP4, MFGE8, MFRP, MGAT1, MGAT2, MGAT3, MGAT5, MGP, MIA, MIA3, MIF, MINPP1, MLEC, MMP11, MMP14, MMP17, MMP2, MMP3, MMRN2, MOG, MPZ, MRC1, MRC2, MSLN, MSN, MST1, MSTN, MT1A, MT1B, MT1E, MT1M, MT2A, MT3, MXRA7, MXRA8, MYDGF, MYOC, NAGA, NAGLU, NAXE, NBL1, NCAM1, NCAM2, NCAN, NCMAP, NCSTN, NDRG2, NDRG4, NDST1, NECTIN1, NECTIN2, NEDD8, NEFL, NEGR1, NELL1, NELL2, NENF, NEO1, NEU1, NFASC, NGF, NGFR, NICOL1, NID1, NID2, NLGN1, NLGN2, NLGN3, NLGN4X, NLGN4Y, NME1, NOTCH2, NOTCH3, NPC2, NPDC1, NPEPPS, NPM1, NPPB, NPPC, NPTN, NPTX1, NPTX2, NPTXR, NPY, NQO2, NRCAM, NRGN, NRN1, NRP1, NRP2, NRXN1, NRXN2, NRXN3, NSF, NSG1, NTM, NTNG1, NTRK2, NTRK3, NUCB1, NUCB2, NUTF2, NXPH1, NXPH4, OAF, OGN, OLFM1, OLFM2, OLFML2A, OLFML3, OLR1, OMD, OMG, OPCML, OPTN, OR2AG1, OR2AG2, ORM1, ORM2, OXT, P4HB, PALM, PALM2AKAP2, PAM, PAMR1, PAPLN, PAPPA, PARK7, PBXIP1, PCDH1, PCDH10, PCDH17, PCDH7, PCDH8, PCDH9, PCDHAC2, PCDHGC3, PCDHGC5, PCMT1, PCOLCE, PCSK1, PCSK1N, PCSK2, PCSK5, PCSK6, PCYOX1, PDGFA, PDGFB, PDGFD, PDGFRB, PDIA3, PDIA4, PDIA6, PDYN, PEBP1, PEBP4, PENK, PEPD, PFN1, PGAM1, PGAM4, PGF, PGK1, PGK2, PGLS, PGLYRP2, PGM1, PGRMC1, PGRMC2, PHLDB3, PI16, PIANP, PIGR, PIK3IP1, PILRA, PITHD1, PKM, PLA2G15, PLBD2, PLD3, PLD4, PLD5, PLEKHB1, PLG, PLGLB1, PLGLB2, PLOD1, PLOD3, PLS1, PLTP, PLXDC1, PLXDC2, PLXNA1, PLXNA2, PLXNA4, PLXNB1, PLXNB2, PLXNB3, PMP2, PNOC, PODXL2, POFUT4, POMC, POMGNT1, PON1, PON3, POSTN, POTEE, POTEF, POTEI, PPBP, PPIA, PPIAL4A, PPIAL4E, PPIB, PPIC, PPP5C, PPT1, PPY, PRAP1, PRCP, PRDX1, PRDX2, PRDX3, PRDX4, PRDX6, PRELP, PREP, PRG4, PRKAR1A, PRKCSH, PRL, PRNP, PROC, PROCR, PROS1, PROZ, PRPH, PRRG1, PRRT2, PRRT3, PRSS1, PRSS2, PRSS23, PSAP, PSAT1, PTGDS, PTGR3, PTN, PTPRD, PTPRF, PTPRG, PTPRJ, PTPRK, PTPRM, PTPRN, PTPRN2, PTPRR, PTPRS, PTPRT, PTPRZ1, PVALB, PVR, PZP, QDPR, QPCT, QSOX1, QSOX2, RAB1A, RAD23B, RARRES2, RBP3, RBP4, RCN1, RCN2, RECK, RELN, RETN, RGMA, RGMB, RIDA, RMDN3, RNASE1, RNASE2, RNASE4, RNASE6, RNASET2, RNF13, ROBO1, ROBO2, RPN2, RTBDN, RTN1, RTN4R, RTN4RL1, RTN4RL2, S100A1, S100A4, S100A6, S100A7, S100A7A, S100A8, S100B, S1PR1, SAA1, SAA2, SAA4, SBSN, SCG2, SCG3, SCG5, SCGB1A1, SCN2B, SCN3B, SCN4B, SCRG1, SCUBE1, SCUBE2, SDF4, SEL1L, SELENBP1, SELENOF, SELENOM, SELENOP, SELL, SELPLG, SEMA3A, SEMA3B, SEMA3C, SEMA3F, SEMA3G, SEMA4B, SEMA4C, SEMA4D, SEMA6A, SEMA6B, SEMA6C, SEMA6D, SEMA7A, SERPINA1, SERPINA10, SERPINA3, SERPINA4, SERPINA5, SERPINA6, SERPINA7, SERPINB1, SERPINB6, SERPINC1, SERPIND1, SERPINE1, SERPINE2, SERPINF1, SERPINF2, SERPING1, SERPINI1, SEZ6, SEZ6L, SEZ6L2, SF3A1, SFRP4, SGCE, SH3BGRL, SH3BGRL3, SHBG, SHISA4, SHISA5, SHISA6, SHISA7, SHISA8, SIAE, SIGLEC14, SIGLEC5, SIL1, SIRPA, SIRPB1, SIRPG, SKP1, SLC34A3, SLC38A10, SLC39A10, SLC39A12, SLC3A2, SLC5A5, SLC6A1, SLIT1, SLITRK1, SLITRK3, SLITRK4, SLITRK5, SLPI, SMOC1, SMPD1, SMPDL3A, SMPDL3B, SNAP25, SNCA, SNCG, SNED1, SOD1, SOD2, SOD3, SORCS1, SORCS2, SORCS3, SORL1, SORT1, SPARC, SPARCL1, SPINK1, SPINK6, SPINT1, SPINT2, SPOCK1, SPOCK2, SPOCK3, SPON1, SPON2, SPP1, SPRING1, SQSTM1, SRGN, SRPX, SSC5D, SST, ST13, ST6GAL2, ST6GALNAC1, ST8SIA3, ST8SIA5, STAB1, STC2, STK31, STMN1, STMN2, STMN3, STMN4, STX12, SULF2, SUMO2, SUN3, SUSD5, SYT1, SYT2, SYT4, SYT7, TAC1, TAC3, TAFA2, TAFA5, TAGLN, TAGLN3, TALDO1, TATDN1, TBCA, TCN2, TEX15, TF, TFF3, TFPI, TFRC, TGFA, TGFB1, TGFBI, TGFBR3, TGM4, TGOLN2, THBD, THBS1, THBS2, THBS4, THY1, TIE1, TIMP1, TIMP2, TIMP4, TK2, TKT, TMCC1, TMED4, TMED7, TMEFF1, TMEM132A, TMEM132B, TMEM132C, TMEM132D, TMEM132E, TMEM25, TMEM59L, TMPRSS13, TMSB10, TMSB4Y, TNC, TNFRSF12A, TNFRSF1A, TNFRSF1B, TNFRSF21, TNFSF10, TNNC2, TNR, TNXB, TPBG, TPD52, TPI1, TPM1, TPM2, TPP1, TREM2, TRHDE, TRIM3, TTLL6, TTN, TTR, TUBA1A, TWSG1, TXN, TXNDC17, TXNDC5, TYRO3, UACA, UBB, UBE2L3, UBE2N, UBE2V1, UBQLN1, UBQLN2, UBQLN4, UCHL1, UGT8, ULBP2, UNC5B, UNC5C, UNC5D, UQCC4, USH2A, VAMP1, VAMP2, VAPA, VAPB, VASN, VAT1L, VCAM1, VCAN, VCL, VEGFA, VGF, VIM, VMO1, VNN1, VSIG4, VSNL1, VSTM2A, VSTM2B, VTN, VWA1, VWC2, VWF, WBP2, WDR1, WDR11, WFDC1, WFDC2, WFIKKN1, WFIKKN2, WSCD1, WSCD2, XAB2, XPNPEP1, XXYLT1, XYLT1, YIPF3, YWHAB, YWHAE, YWHAG, YWHAH, YWHAQ, YWHAZ, ZNF648, ZP2
Column: 13024_2022_521_MOESM1_ESM.xlsx-Data_S2_Protein__statistics-Unnamed_1; 13024_2022_521_MOESM1_ESM.xlsx-Data_S2_Protein__statistics-Unnamed_2; 13024_2022_521_MOESM1_ESM.xlsx-Data_S5b_GMNC_APOE_CSF_correla-Unnamed_1; 13024_2022_521_MOESM1_ESM.xlsx-Data_S5b_GMNC_APOE_CSF_correla-Unnamed_4
Caption: Abnormal and normal t-tau groups showed generally similar demographics and baseline cognitive performance (Data S**1**)  Additional file 1: Data S1. Participant characteristics. S1a: Characteristics of individuals with CSF Aβ1-42 and tau measurements available; S1b: Characteristics of individuals with CSF proteomic data. Data S2. Protein annotation and statistics of group comparisons of protein levels. Data S3a. Full list of GO biological processes associated with proteins that differ according to group and clinical stage. Data S3b. SynGO enriched synaptic cellular components and biological processes that differ according to group. Data S4a. Estimated marginal means of AD GWAS-based polygenic risk scores in controls, AD individuals with increased t-tau and AD individuals with normal t-tau. Data S4b. Top 1000 SNPS from GWAS on AD individuals with increased t-tau and normal t-tau in pooled ADNI and EMIF-AD MBD cohorts. Data S4c. Difference in MAGMA gene score between AD individuals with increased t-tau and normal t-tau based on t-tau GWAS in pooled ADNI and EMIF-AD MBD cohorts. Data S4d. Difference in GO biological process MAGMA geneset score between AD individuals with increased t-tau and normal t-tau based on t-tau GWAS in pooled ADNI and EMIF-AD MBD cohorts. Data S5a. Correlation between genetic risk score and CSF protein level in individuals with abnormal Aβ1-42. Data S5b. Association of the number of GMNC rs9877502-A risk alleles and number of APOE-e4 alleles with CSF protein concentrations in a linear model in individuals with AD. Data S5c. GO-BP processes enriched for proteins that have a positive or negative association with the number of rs9877502-A risk alleles in an additive model. Data S6. Annual change in imaging measures

Genes (101): ABCC4, ACOXL, ACVR1C, AKAP6, ALDH7A1, ANXA13, APBB2, ARK2C, ATF7IP2, BAZ2B, BOC, C8orf34, CAMKK1, CCSER1, CD2BP2, CNTN5, COL6A3, CORO1A, CSMD2, DACH1, DAW1, DCTPP1, DDX17, DGKD, DHTKD1, DNER, DTNA, EXT1, FAF1, FARP1, FCAR, FMOD, FRAS1, GCSAML, GDA, GGT5, GRIK4, GRM7, HACD2, HDAC9, HIVEP1, IGL, IL34, JAM3, KRT40, KSR2, LAMB4, LIF, LINGO2, LPCAT2, LPIN1, LRP1B, LRP3, LTBP1, LVRN, MARCHF1, MARCHF10, MSRA, MYO5B, OSBP2, OSBPL1A, PEBP4, PLA2G4C, PLXDC2, PML, PPA1, PRICKLE2, RAB11FIP5, RASGRP3, ROBO1, RPRD1B, SAR1A, SEPTIN1, SFMBT2, SGCG, SH3D19, SLC35D4, SLC6A17, SMARCA2, SORCS2, STAU2, STOML1, SUGCT, TAFA1, TASOR2, TBC1D10B, TCERG1L, TG, TGM2, TLR3, TNIK, TPD52L2, TTC39B, TXNRD1, TYW1B, ZBTB7C, ZNF385D, ZNF48, ZNF516, ZNF804B, ZNF83
Column: 13024_2022_521_MOESM1_ESM.xlsx-Data_S4b_SNPS-Unnamed_10

Genes (1393): A1BG, A2M, A4GALT, ABCA2, ABCB9, ABHD14A, ABI3BP, ACACA, ACAN, ACE, ACHE, ACP3, ACTA1, ACTB, ACTBL2, ACTG1, ACVR1B, ACYP1, ACYP2, ADA2, ADAM10, ADAM11, ADAM15, ADAM22, ADAM23, ADAM9, ADAMDEC1, ADAMTS1, ADAMTS2, ADAMTS4, ADAMTS8, ADAMTSL2, ADCYAP1, ADGRB1, ADGRB2, ADGRB3, ADGRL1, ADGRL3, ADIPOQ, ADIRF, ADM, AEBP1, AFM, AGA, AGRN, AGRP, AGT, AHSG, AJAP1, AKR1A1, ALB, ALCAM, ALDH1A1, ALDOA, ALDOB, ALDOC, AMBP, AMY1A, AMY2B, ANG, ANGPT2, ANGPTL2, ANGPTL7, ANPEP, ANTXR1, ANXA1, ANXA2, ANXA5, AP1B1, AP2B1, APCS, APLP1, APLP2, APOA1, APOA2, APOA4, APOB, APOC1, APOC2, APOC3, APOD, APOE, APOF, APOH, APOL1, APOM, APP, AQP4, ARHGEF18, ARMH4, ARSA, ART3, ASAH1, ASPH, ASTN1, ATF6B, ATOX1, ATP1A2, ATP1B1, ATP1B2, ATP6AP1, ATP6AP2, ATRN, AXL, AZGP1, B2M, B3GALNT1, B3GAT3, B3GNT2, B3GNT9, B4GALNT1, B4GALT1, B4GALT5, B4GAT1, BACE1, BASP1, BCAM, BCAN, BCHE, BDNF, BGLAP, BGN, BLMH, BLVRB, BMP1, BMP6, BPNT2, BSG, BST1, BTD, C11orf87, C16orf89, C1QA, C1QB, C1QC, C1QL3, C1QTNF1, C1QTNF3, C1QTNF4, C1QTNF5, C1R, C1RL, C1S, C1orf56, C2, C3, C4A, C4B, C4BPA, C4BPB, C5, C6, C7, C8A, C8B, C8G, C9, CA1, CA10, CA11, CA2, CA4, CACHD1, CACNA2D1, CACNA2D2, CACNA2D3, CADM1, CADM2, CADM3, CADM4, CALB1, CALB2, CALCA, CALM1, CALML5, CALR, CALU, CALY, CAMK2A, CAMK2B, CAMK2D, CANT1, CANX, CAPG, CARTPT, CAT, CBLN1, CBLN2, CBLN3, CBLN4, CBR1, CBR3, CCDC126, CCDC40, CCER2, CCK, CCL1, CCL14, CCL16, CCL2, CCL4, CCL5, CCL8, CCN2, CD109, CD14, CD163, CD200, CD248, CD320, CD40, CD44, CD55, CD59, CD5L, CD74, CD81, CD9, CD93, CD99, CD99L2, CDH1, CDH10, CDH11, CDH12, CDH13, CDH15, CDH18, CDH2, CDH22, CDH23, CDH3, CDH4, CDH5, CDH6, CDH7, CDH8, CDH9, CDKL1, CEL, CELSR2, CEMIP, CEND1, CENPF, CETP, CFB, CFD, CFH, CFHR1, CFHR2, CFHR3, CFI, CFL1, CFP, CGREF1, CHAD, CHGA, CHGB, CHI3L1, CHI3L2, CHID1, CHIT1, CHL1, CHMP4A, CHRD, CHRDL1, CHST10, CHST12, CHST15, CHST8, CKB, CKM, CLASRP, CLEC11A, CLEC3B, CLIC1, CLIC4, CLMP, CLN5, CLSTN1, CLSTN2, CLSTN3, CLU, CLUH, CLUL1, CNDP1, CNR1, CNTFR, CNTN1, CNTN2, CNTN3, CNTN4, CNTN6, CNTNAP2, CNTNAP4, CNTNAP5, COCH, COL12A1, COL14A1, COL15A1, COL18A1, COL1A1, COL1A2, COL21A1, COL28A1, COL2A1, COL3A1, COL4A1, COL4A2, COL4A5, COL5A1, COL6A1, COL6A2, COL6A3, COLEC12, COMP, COTL1, CP, CPAMD8, CPB1, CPB2, CPD, CPE, CPM, CPN1, CPN2, CPQ, CPVL, CPXM2, CRABP1, CRB2, CRELD1, CRHBP, CRISP3, CRISPLD1, CRP, CRTAC1, CRYM, CSF1, CSF1R, CSF2RA, CSPG4, CSPG5, CST3, CST6, CSTA, CSTB, CTBS, CTHRC1, CTSA, CTSB, CTSC, CTSD, CTSF, CTSH, CTSK, CTSL, CTSO, CTSS, CTSZ, CUTA, CXADR, CXCL10, CXCL12, CXCL16, CXCL8, CXCL9, CYCS, CYRIB, CYTL1, DAG1, DBI, DCC, DCD, DCN, DDAH1, DDB1, DDR1, DDT, DEFA3, DES, DGCR2, DHRS9, DIPK1C, DIPK2B, DISP3, DKK3, DLD, DLK2, DLST, DMKN, DMXL2, DNAAF1, DNAH5, DNAJC3, DNASE2, DNER, DOCK10, DPP10, DPP6, DPP7, DPT, DPYSL2, DRAXIN, DSC1, DSC2, DSC3, DSG2, DSP, DTD1, ECM1, ECM2, ECRG4, EDIL3, EDN1, EDN3, EFCAB14, EFEMP1, EFEMP2, EFNA1, EFNA3, EFNA5, EFNB1, EFNB2, EFNB3, EGFR, EGLN2, EHBP1L1, EIF4G3, ELN, EMILIN1, EMILIN2, EMILIN3, ENDOD1, ENO1, ENO2, ENPP2, ENPP4, ENPP5, ENPP6, ENTPD6, EPDR1, EPHA10, EPHA4, EPHA5, EPHA7, EPHB2, EPHB6, ERAP1, ERBB3, ERBB4, ERP44, ESAM, EXOC3L4, EXT1, EXT2, EXTL1, EXTL2, F10, F11, F12, F13A1, F13B, F2, F3, F5, F9, FABP3, FABP5, FAH, FAIM2, FAM171A1, FAM174A, FAM20C, FAM234B, FAM3C, FAP, FASLG, FAT2, FBLN1, FBLN2, FBLN5, FBLN7, FBN1, FCGBP, FCGR2A, FCGR2C, FCGR3A, FCGR3B, FCN3, FETUB, FGA, FGB, FGF4, FGFR1, FGFR2, FGFR3, FGG, FGL2, FITM1, FKBP1A, FKBP2, FLNA, FMOD, FN1, FOLR1, FOLR2, FOLR3, FRMPD1, FRRS1L, FRZB, FSCN1, FSHB, FSTL1, FSTL3, FSTL4, FSTL5, FTH1, FTL, FUCA1, FUCA2, FURIN, FXYD6, FZD2, GAA, GABARAPL2, GALNS, GALNT1, GALNT10, GALNT13, GALNT15, GALNT16, GALNT17, GALNT18, GALNT2, GALNT6, GALNT7, GALNTL6, GANAB, GAP43, GAPDH, GAPDHS, GAS6, GASK1B, GBA1, GC, GDA, GDF11, GDI1, GDI2, GFAP, GFRA2, GFRA3, GGCT, GGH, GINM1, GLDN, GLG1, GLO1, GLOD4, GLRX, GM2A, GMFB, GMFG, GNAS, GNPTG, GNRH1, GNS, GOLIM4, GOLM1, GOLM2, GOT1, GOT2, GPC1, GPC4, GPI, GPLD1, GPNMB, GPR158, GPR37, GPR37L1, GPRC5B, GPX3, GPX6, GRB2, GRIA2, GRIA4, GRM4, GRN, GRP, GSN, GSS, GSTO1, GSTP1, GZMH, H2BC12, HABP2, HAPLN2, HAPLN4, HAVCR2, HBA1, HBB, HBD, HBEGF, HBZ, HDHD2, HEG1, HEPACAM, HEXA, HEXB, HFE, HGF, HGFAC, HJV, HK1, HLA-DRA, HLA-DRB1, HLA-G, HP, HPR, HPRT1, HPX, HRG, HS6ST1, HS6ST2, HS6ST3, HSP90B1, HSPA13, HSPA1A, HSPA2, HSPA5, HSPA6, HSPA8, HSPA9, HSPB1, HSPE1, HSPG2, HTRA1, HYAL1, HYI, HYOU1, ICAM1, ICAM2, ICAM5, ICOSLG, IDS, IFI30, IFNAR1, IFNAR2, IGF2, IGF2R, IGFALS, IGFBP2, IGFBP3, IGFBP4, IGFBP5, IGFBP6, IGFBP7, IGLL1, IGLL5, IGLON5, IGSF1, IGSF21, IGSF8, IL16, IL18BP, IL1RAP, IL1RAPL1, IL25, IL3, IL6R, IL6ST, IMPA1, ING2, INPP5D, ISLR, ISLR2, ITGA7, ITGBL1, ITIH1, ITIH2, ITIH3, ITIH4, ITIH5, ITM2B, JAG1, JAM2, JAM3, JCHAIN, KCTD12, KDM2A, KIAA0319, KIAA0319L, KIAA1549L, KIT, KITLG, KLK10, KLK11, KLK6, KLK7, KLKB1, KNG1, KRT1, KRT10, KRT12, KRT14, KRT16, KRT17, KRT18, KRT2, KRT222, KRT24, KRT25, KRT26, KRT27, KRT28, KRT5, KRT6A, KRT6B, KRT6C, KRT73, KRT9, L1CAM, LAIR1, LAIR2, LAMA1, LAMA2, LAMA4, LAMA5, LAMB1, LAMB2, LAMC1, LAMC3, LAMP1, LAMP2, LAMP5, LBP, LCAT, LCN2, LCP1, LDHA, LDHAL6A, LDHB, LEP, LFNG, LGALS1, LGALS3, LGALS3BP, LGMN, LILRA2, LINGO1, LIPA, LMAN1, LMAN2, LOC102724971, LOX, LPA, LPL, LRG1, LRP1, LRP11, LRP1B, LRP8, LRRC4, LRRC4B, LRRN1, LRRTM2, LRRTM4, LRTM2, LSAMP, LSR, LTBP1, LTBP2, LTBP4, LTF, LUM, LUZP2, LY6H, LYNX1, LYVE1, LYZ, MAG, MAN1A1, MAN1A2, MAN1B1, MAN1C1, MAN2A1, MAN2A2, MAN2B2, MANBA, MANEAL, MANSC1, MAPK1, MAPT, MARCKS, MASP1, MATN2, MB, MCAM, MDGA1, MDGA2, MDH1, MDH2, MDK, MDN1, MEGF10, MEGF8, MEGF9, MELTF, MERTK, MESD, METRN, METRNL, METTL18, MFAP4, MFGE8, MFRP, MGAT1, MGAT2, MGAT3, MGAT5, MGP, MIA, MIA3, MIF, MINPP1, MLEC, MMP11, MMP14, MMP17, MMP2, MMP3, MMRN2, MOG, MPZ, MRC1, MRC2, MSLN, MSN, MST1, MSTN, MT1A, MT1B, MT1E, MT1M, MT2A, MT3, MXRA7, MXRA8, MYDGF, MYOC, NAGA, NAGLU, NAXE, NBL1, NCAM1, NCAM2, NCAN, NCMAP, NCSTN, NDRG2, NDRG4, NDST1, NECTIN1, NECTIN2, NEDD8, NEFL, NEGR1, NELL1, NELL2, NENF, NEO1, NEU1, NFASC, NGF, NGFR, NICOL1, NID1, NID2, NLGN1, NLGN2, NLGN3, NLGN4X, NLGN4Y, NME1, NOTCH2, NOTCH3, NPC2, NPDC1, NPEPPS, NPM1, NPPB, NPPC, NPTN, NPTX1, NPTX2, NPTXR, NPY, NQO2, NRCAM, NRGN, NRN1, NRP1, NRP2, NRXN1, NRXN2, NRXN3, NSF, NSG1, NTM, NTNG1, NTRK2, NTRK3, NUCB1, NUCB2, NUTF2, NXPH1, NXPH4, OAF, OGN, OLFM1, OLFM2, OLFML2A, OLFML3, OLR1, OMD, OMG, OPCML, OPTN, OR2AG1, OR2AG2, ORM1, ORM2, OXT, P4HB, PALM, PALM2AKAP2, PAM, PAMR1, PAPLN, PAPPA, PARK7, PBXIP1, PCDH1, PCDH10, PCDH17, PCDH7, PCDH8, PCDH9, PCDHAC2, PCDHGC3, PCDHGC5, PCMT1, PCOLCE, PCSK1, PCSK1N, PCSK2, PCSK5, PCSK6, PCYOX1, PDGFA, PDGFB, PDGFD, PDGFRB, PDIA3, PDIA4, PDIA6, PDYN, PEBP1, PEBP4, PENK, PEPD, PFN1, PGAM1, PGAM4, PGF, PGK1, PGK2, PGLS, PGLYRP2, PGM1, PGRMC1, PGRMC2, PHLDB3, PI16, PIANP, PIGR, PIK3IP1, PILRA, PITHD1, PKM, PLA2G15, PLBD2, PLD3, PLD4, PLD5, PLEKHB1, PLG, PLGLB1, PLGLB2, PLOD1, PLOD3, PLS1, PLTP, PLXDC1, PLXDC2, PLXNA1, PLXNA2, PLXNA4, PLXNB1, PLXNB2, PLXNB3, PMP2, PNOC, PODXL2, POFUT4, POMC, POMGNT1, PON1, PON3, POSTN, POTEE, POTEF, POTEI, PPBP, PPIA, PPIAL4A, PPIAL4E, PPIB, PPIC, PPP5C, PPT1, PPY, PRAP1, PRCP, PRDX1, PRDX2, PRDX3, PRDX4, PRDX6, PRELP, PREP, PRG4, PRKAR1A, PRKCSH, PRL, PRNP, PROC, PROCR, PROS1, PROZ, PRPH, PRRG1, PRRT2, PRRT3, PRSS1, PRSS2, PRSS23, PSAP, PSAT1, PTGDS, PTGR3, PTN, PTPRD, PTPRF, PTPRG, PTPRJ, PTPRK, PTPRM, PTPRN, PTPRN2, PTPRR, PTPRS, PTPRT, PTPRZ1, PVALB, PVR, PZP, QDPR, QPCT, QSOX1, QSOX2, RAB1A, RAD23B, RARRES2, RBP3, RBP4, RCN1, RCN2, RECK, RELN, RETN, RGMA, RGMB, RIDA, RMDN3, RNASE1, RNASE2, RNASE4, RNASE6, RNASET2, RNF13, ROBO1, ROBO2, RPN2, RTBDN, RTN1, RTN4R, RTN4RL1, RTN4RL2, S100A1, S100A4, S100A6, S100A7, S100A7A, S100A8, S100B, S1PR1, SAA1, SAA2, SAA4, SBSN, SCG2, SCG3, SCG5, SCGB1A1, SCN2B, SCN3B, SCN4B, SCRG1, SCUBE1, SCUBE2, SDF4, SEL1L, SELENBP1, SELENOF, SELENOM, SELENOP, SELL, SELPLG, SEMA3A, SEMA3B, SEMA3C, SEMA3F, SEMA3G, SEMA4B, SEMA4C, SEMA4D, SEMA6A, SEMA6B, SEMA6C, SEMA6D, SEMA7A, SERPINA1, SERPINA10, SERPINA3, SERPINA4, SERPINA5, SERPINA6, SERPINA7, SERPINB1, SERPINB6, SERPINC1, SERPIND1, SERPINE1, SERPINE2, SERPINF1, SERPINF2, SERPING1, SERPINI1, SEZ6, SEZ6L, SEZ6L2, SF3A1, SFRP4, SGCE, SH3BGRL, SH3BGRL3, SHBG, SHISA4, SHISA5, SHISA6, SHISA7, SHISA8, SIAE, SIGLEC14, SIGLEC5, SIL1, SIRPA, SIRPB1, SIRPG, SKP1, SLC34A3, SLC38A10, SLC39A10, SLC39A12, SLC3A2, SLC5A5, SLC6A1, SLIT1, SLITRK1, SLITRK3, SLITRK4, SLITRK5, SLPI, SMOC1, SMPD1, SMPDL3A, SMPDL3B, SNAP25, SNCA, SNCG, SNED1, SOD1, SOD2, SOD3, SORCS1, SORCS2, SORCS3, SORL1, SORT1, SPARC, SPARCL1, SPINK1, SPINK6, SPINT1, SPINT2, SPOCK1, SPOCK2, SPOCK3, SPON1, SPON2, SPP1, SPRING1, SQSTM1, SRGN, SRPX, SSC5D, SST, ST13, ST6GAL2, ST6GALNAC1, ST8SIA3, ST8SIA5, STAB1, STC2, STK31, STMN1, STMN2, STMN3, STMN4, STX12, SULF2, SUMO2, SUN3, SUSD5, SYT1, SYT2, SYT4, SYT7, TAC1, TAC3, TAFA2, TAFA5, TAGLN, TAGLN3, TALDO1, TATDN1, TBCA, TCN2, TEX15, TF, TFF3, TFPI, TFRC, TGFA, TGFB1, TGFBI, TGFBR3, TGM4, TGOLN2, THBD, THBS1, THBS2, THBS4, THY1, TIE1, TIMP1, TIMP2, TIMP4, TK2, TKT, TMCC1, TMED4, TMED7, TMEFF1, TMEM132A, TMEM132B, TMEM132C, TMEM132D, TMEM132E, TMEM25, TMEM59L, TMPRSS13, TMSB10, TMSB4Y, TNC, TNFRSF12A, TNFRSF1A, TNFRSF1B, TNFRSF21, TNFSF10, TNNC2, TNR, TNXB, TPBG, TPD52, TPI1, TPM1, TPM2, TPP1, TREM2, TRHDE, TRIM3, TTLL6, TTN, TTR, TUBA1A, TWSG1, TXN, TXNDC17, TXNDC5, TYRO3, UACA, UBB, UBE2L3, UBE2N, UBE2V1, UBQLN1, UBQLN2, UBQLN4, UCHL1, UGT8, ULBP2, UNC5B, UNC5C, UNC5D, UQCC4, USH2A, VAMP1, VAMP2, VAPA, VAPB, VASN, VAT1L, VCAM1, VCAN, VCL, VEGFA, VGF, VIM, VMO1, VNN1, VSIG4, VSNL1, VSTM2A, VSTM2B, VTN, VWA1, VWC2, VWF, WBP2, WDR1, WDR11, WFDC1, WFDC2, WFIKKN1, WFIKKN2, WSCD1, WSCD2, XAB2, XPNPEP1, XXYLT1, XYLT1, YIPF3, YWHAB, YWHAE, YWHAG, YWHAH, YWHAQ, YWHAZ, ZNF648, ZP2
Column: 13024_2022_521_MOESM1_ESM.xlsx-Data_S5a_GRS_CSF_correlation-Unnamed_1

Paper: PMC8962234
